Paper: PMC13597383
Source: Rummagene, which extracts columns of genes from supplementary tables. Genes are given as human symbols even where the study used another organism, and not in the table's order.

Column: v1.xml-Table_2-Complements
Genes (17): CD93 C8A C2 C6 C9 C1S C1QA C8B C1QB C8G C1RL C1R C3 C4BPA C7 C5 C4BPB

Column: v1.xml-Table_2-Transcriptomics_1
Genes (17): CPN2 CFD CR1 CFI CFHR5 CFH CLU CPN1 CFB MASP2 COLEC12 MASP1 CD46 CD59 CFHR2 CD55 COLEC11
